Paper: PMC5217048
Source: Rummagene, which extracts columns of genes from supplementary tables. Genes are given as human symbols even where the study used another organism, and not in the table's order.

Column: oncotarget-07-48692.nxml--Major_Family
Caption: functional drug interactions of MCL, along with their normal functions are presented in Table **1**  Table describing the key MCL biomarkers that inform diagnosis, prognosis, and functional drug interactions of MCL, along with their normal functionsCell-Cycle Regulation related markersKi67ATMCHK2CDK4RANMYCTCL1Ap27CHK1BAFF-RTranscription RegulatorsSTAT3Nuclear Factor Kappa BetaTumor Suppression/Necr-osis related markersINK4ARB1MDM2BCL-6BCL-2BIRC3 (Baculoviral IAP Repeat Containing 3)PTEN (Phosphatase and tensin homolog)TNFAIP/A20TNFRSF10BApoptosis-Related markerssurvivinFAF1RNA/DNA Repair Regulator related markersTopoisomerase IiαIGF2BP2
Genes (16): TNFRSF13C, FAF1, MYC, BCL6, STAT3, CHEK2, ATM, TNFRSF10B, TCL1A, IGF2BP2, MDM2, CHEK1, CDKN2A, RAN, CDK4, RB1
